Source: Rummagene, which extracts columns of genes from supplementary tables. Genes are given as human symbols even where the study used another organism, and not in the table's order.

Genes (16): ZFP28, ZFP57, ZFP82, ZKSCAN4, ZNF202, ZNF224, ZNF23, ZNF230, ZNF236, ZNF268, ZNF300, ZNF304, ZNF331, ZNF350, ZNF382, ZNF746
Column: CG-14-268.nxml--Metabolism
Caption: **1**  Structural and Functional Features of Some KRAB-ZNFsProteinZNF202ZNF224ZNF236Rsl1Rsl2 (Zfp429)Development and DifferentiationZNF268ZNF300ZNF304ZNF230ZNF463AJ18NT2ZNF359ZFP28ZFP57Zfp157Apoptosis and CancerZNF382ZNF545ZBRK1ApakZNF307Degenerative neurological diseasesZNF746

Paper: PMC3731817
